Paper: PMC9673297
Source: Rummagene, which extracts columns of genes from supplementary tables. Genes are given as human symbols even where the study used another organism, and not in the table's order.

Column: 12711_2022_766_MOESM2_ESM.xlsx-Table_S6-Table_S6_Genes_located_in_the_selected_regions_in_the_Angora_rabbit_population
Caption: the variants was performed for the 600 rabbits with a down-sampled sequencing depth of **2**  Additional file 2: Table S1. Genotype accuracy and concordance of imputation obtained with the three pipelines on 15 individuals. Table S2. Genotype accuracy and concordance of imputation by the three pipelines with the MAF ranges. Table S3. Genotype accuracy and concordance of imputation with different sample size and depth by BaseVar + STITCH. Table S4. Variant analysis by regions and functions. Table S5. LD decay in the Angora rabbit population. Table S6. Genes located in the selected regions in the Angora rabbit population. Table S7. Enrichment of genes located in the selected regions in the Angora rabbit population. Table S8. LD decay in the Angora and wild rabbit populations. Table S9. Genes located in the selected regions between Angora and wild rabbits. Table S10. Enrichment of genes located in the selected regions between Angora and wild rabbits. Table S11. Genes located in the common regions between within-breed and cross-breed signatures of selection. Table S12. Enrichment of genes located in the common regions between within-breed and cross-breed signatures of selection. Table S13. Significant SNPs for DFW. Table S14. Significant SNPs for CVDFW. Table S15. Significant SNPs for LFW. Table S16. Significant SNPs for BW. Table S17. SNP-based heritability. Table S18. QTL contribution to phenotypic variance. Table S19. Genes overlapping with by QTL
Genes (231): ABHD18, ACAP2, ACAT2, ACCSL, ACOXL, ACTR6, ADAM8, AFG2A, ALCAM, ALG9, ALS2, AMDHD1, ANK2, ANKRD6, ANKS1B, ANO4, AOX1, APOD, ARHGEF12, ARSJ, ATF6, AUNIP, BAZ2A, BAZ2B, BBIP1, BCL2L11, BDH1, BLTP3B, BMP2, BRD8, BZW1, CADM2, CADPS2, CALY, CARD6, CASP10, CCDC38, CDH7, CDK15, CERS6, CFLAR, CHCHD5, CHCHD7, CKAP2L, CLGN, CLK1, COQ10B, CPA6, CRY1, DEPDC4, DLG1, DMP1, DPP10, DSPP, DTX4, DUSP12, DUSP5, DYNC1I2, DZIP3, EBF2, ECHS1, ECT2, EIF4E3, EML4, FAM111A, FAM13B, FAM168A, FARSB, FAT4, FCRLA, FCRLB, FUOM, FUT8, GABRR1, GABRR2, GARIN6, GAS2L3, GBE1, GLI2, GLYAT, GLYATL1, GPM6A, GRID1, GRIK4, GTSF1, HERC1, HHLA2, HSPA4L, HSPD1, HSPE1, HYCC2, IL1A, IL1B, IL1RN, IL36A, IL36G, IL36RN, IL37, IL38, IMP4, INTU, KCNB2, KCTD18, KIAA1217, KIF20A, LAMP5, LARGE1, LARP1B, LYRM2, MAGI2, MAGI3, MAN1C1, MARCHF4, MCRIP2, MDN1, MFSD1, MFSD8, MGA, MGAT4D, MME, MOS, MPEG1, MTERF2, MTFR1L, MTG1, NCEH1, NCKAP1L, NDST4, NDUFB3, NF1, NHEJ1, NIF3L1, NME5, NPFFR1, NR1H4, NT5DC4, NUP98, OAF, OLFML2B, OLIG3, ORC2, PACRG, PAK5, PAOX, PAPPA2, PAQR7, PAX8, PDCD4, PDE11A, PDK1, PGAP1, PGAP2, PKD2L2, PLAG1, PLCB1, PLCB4, PLCXD3, PLK4, PM20D2, PNRC1, POLR1B, POU2F3, PPA1, PPIL3, PPP1R2, PPP2R1B, PRAP1, PRKCQ, PRKN, PROK2, PSD3, PSD4, PTPN12, PTPN18, PUM2, QKI, RBM20, RBMS2, RFTN2, RHOG, RNF133, RNF148, RNGTT, RPL37A, RPS20, RRAGD, SAR1A, SCLT1, SCN7A, SCN9A, SCYL2, SELENON, SFMBT2, SGO2, SHOC2, SIK2, SLC17A8, SLC20A1, SLC25A12, SLC25A31, SLC4A10, SLCO5A1, SMARCAL1, SMC3, SNX9, SOX2, SPATA16, SPATS2L, SPRN, SRSF12, SULF1, TAS2R16, THADA, TLCD5, TMEM263, TNFAIP3, TRAM1L1, TTC21B, TTC7A, TTLL5, TUBGCP2, UBE2J1, UGT8, VMA22, WASF1, WNT8A, WTAP, XKR4, XRCC5, ZBTB16, ZNF511

Column: 12711_2022_766_MOESM2_ESM.xlsx-Table_S9-Table_S9_Genes_located_in_the_selected_regions_between_Angora_and_wild_rabbits
Genes (576): AATF, ABCA12, ABCC2, ABTB3, ACAT2, ACCSL, ACOXL, ACSL3, ACTBL2, ACTL10, ADAM23, ADAMTSL1, ADGRG1, ADGRG3, ADGRG5, ADGRV1, AFG2A, AGPS, AIFM2, AKIRIN2, ALG9, ALK, ALKAL1, ALX4, ANAPC1, ANKRD44, ANKRD50, ANKRD6, ANKS1B, ANO3, ANO4, APBA2, APLF, ARB2A, ARFGEF3, ARHGAP10, ARHGEF12, ARMC1, ASAP1, ASIC1, ASTN1, ATF6, ATP6V1B2, ATP6V1H, B4GALT7, BACH2, BAZ2A, BBOX1, BBX, BCHE, BCL11A, BCL2L11, BCL6, BHLHE22, BIN2, BLOC1S6, BOLL, BRINP3, BUB1, BZW1, C6, CA1, CA3, CA6, CADM1, CADM2, CADPS2, CAMKMT, CAPN7, CARD6, CASP8AP2, CASR, CBFA2T2, CBLB, CBLN3, CCDC102A, CCDC112, CCDC126, CCDC185, CCDC39, CCDC60, CCER1, CCNYL1, CDK15, CDK5RAP3, CELA1, CEP128, CERS6, CFAP206, CFAP61, CFAP65, CFLAR, CGGBP1, CHCHD3, CHCHD7, CHPF, CHRNA7, CHSY3, CHUK, CKAP4, CLCC1, CLDN18, CLGN, CLK1, CLMP, CLSTN2, CNR1, COL13A1, COL15A1, COL1A1, COL23A1, COL3A1, COL5A2, COL6A5, COMMD10, COPB2, COPS5, COQ10B, CP, CPA6, CPEB4, CR1, CR2, CRISPLD1, CRK, CRLS1, CRNKL1, CSPP1, CSTF3, CUTC, CWF19L1, DAPK1, DAZAP2, DCHS2, DCN, DDX56, DENND5A, DEUP1, DGKA, DIMT1, DIP2A, DIRAS2, DISC1, DLG1, DMTF1, DNAH7, DNAJC27, DNMBP, DOCK5, DUSP12, DUSP6, E2F1, ECT2, EFCAB5, EIF2AK4, ELOC, ENO1, ENTPD7, EPHA4, EPHA7, EPHB1, EPYC, ERICH2, ERLIN1, ERP44, ESRRG, EXT2, EYA1, FAM149A, FAM168A, FAM193B, FAM221A, FARSB, FAT1, FAT4, FBLN7, FBXL7, FBXW11, FBXW4, FCRLB, FEM1C, FEV, FGF12, FHL5, FKBP2, FLVCR2, FMNL3, FN1, FUT8, FUT9, FXR1, FYN, FZD3, GABRB2, GABRG1, GABRG3, GABRP, GABRR1, GABRR2, GAD1, GALNT4, GALNT6, GBE1, GJA10, GJB7, GLDN, GLI3, GLIS3, GLS, GLS2, GPATCH2, GPR176, GPR63, GRIK1, GRIK2, GRIK4, GRM1, GRM5, GTF3C3, GULP1, HAT1, HECW2, HERC1, HIF1AN, HLX, HNRNPA3, HPS3, HPSE2, HTR2B, HTR3A, HYCC2, IDH1, IGF2BP3, IL12B, INHBA, INSC, INVS, IPO11, ITGA1, ITGA3, JADE1, JAG1, KAT6B, KCNH8, KCNIP1, KCNK2, KCNQ3, KCTD18, KERA, KIAA1217, KIF18A, KIF2A, KLHL32, KLHL7, KNCN, KRT1, KRT2, KRT5, KRT77, LARP1B, LBH, LECT2, LGR6, LIMA1, LMOD1, LRRC20, LRRC34, LRRCC1, LRRIQ4, LSM14A, LUM, LYN, LYPLA1, LYRM2, LZTS1, MACROD2, MAGEL2, MAGI2, MALL, MAMDC2, MCM8, MCMBP, MCRIP2, MCU, MDN1, MERTK, METTL15, MGA, MGAT4D, MINDY2, MINDY4, MKKS, MKNK1, MKRN3, MOGAT1, MRAS, MRPS14, MRTFB, MSL2, MYB, MYNN, NAA20, NAALADL2, NBAS, NCAM2, NCEH1, NCKAP1, NCKAP5L, NCOA1, NDN, NDUFAF4, NDUFB3, NDUFB8, NECAB1, NECAB3, NFATC4, NFE2L2, NHEJ1, NIF3L1, NLGN1, NME9, NMNAT3, NOX4, NPFFR1, NPHP1, NPM1, NR3C2, NR4A3, NRXN1, NSMAF, NSMCE2, NT5E, NUP42, NXN, NYNRIN, OCA2, OGDH, ORC2, ORC3, OSMR, PABPC4L, PACRG, PAFAH1B1, PAK5, PAPPA2, PAX2, PAX3, PAX8, PCMTD1, PDE11A, PDE1A, PDE7A, PDK2, PERP, PEX2, PGAP1, PGGT1B, PHC3, PI15, PIKFYVE, PLAG1, PLCB1, PLCB4, PLCL1, PLCL2, PLCXD3, PLEKHM3, PLXDC2, PLXNA2, PM20D2, PNPO, PNRC1, POC1B, POLR1B, POU6F1, PPA1, PPIL3, PPM1L, PPP1R1C, PPP1R9B, PPP2R1B, PPP2R3A, PPP2R5A, PRDM10, PRKAA1, PRKCI, PROKR1, PRR14L, PRR15L, PRUNE2, PSD4, PSMD1, PTPRD, PWWP2A, PXDNL, PYM1, QKI, QRFPR, RACGAP1, RAD51B, RANBP17, RAPGEF4, RARS2, RB1CC1, RBM20, RBM45, RBM7, RBMS2, RBP1, RBP2, RDH11, RDH12, RERE, REXO2, RFTN1, RFTN2, RGS20, RIC8B, RIN2, RIN3, RNF13, RNF133, RNF148, RNF149, RNF150, RNF180, RNF38, RNGTT, RNPC3, RNPEP, ROBO1, ROBO2, ROPN1, RPL37, RPS6KA1, RRAGD, RTKN2, RWDD4, SAMD12, SAMD14, SAMD8, SAR1A, SCLT1, SCN3A, SDCBP, SEC31B, SEMA3C, SEMA4G, SF3B1, SFMBT2, SGO2, SGPP2, SH3BP5, SIK2, SIPA1L2, SLC18A1, SLC24A4, SLC2A5, SLC2A7, SLC30A4, SLC35A1, SLC35F4, SLC39A10, SLC39A8, SLC5A12, SLC5A8, SLCO5A1, SLF2, SLTM, SLX4IP, SMAGP, SMCO4, SMIM8, SNAP25, SND1, SNRPN, SNX14, SOX14, SOX17, SOX2, SP2, SP5, SPATA16, SPATA6L, SPATS2L, SPIDR, SPPL3, SPRYD4, SQLE, SRSF12, ST18, STAU2, STC2, STK10, STK17B, STON2, STX17, SULF1, SUSD4, TBC1D19, TBC1D22B, TBC1D5, TBXT, TCEA1, TCP11L1, TGFBI, TGFBR1, TIMM17A, TLCD5, TLX3, TMBIM6, TMED4, TMEM217, TMEM243, TMEM260, TMEM70, TMEM87B, TMEM92, TMOD2, TMOD3, TMTC3, TNFAIP3, TNIP3, TNN, TNR, TRA2A, TRABD2B, TRAPPC11, TRAPPC9, TRDN, TRIM29, TRMT6, TRPC3, TRPM3, TSPAN5, TTC1, TTC14, TTC21B, TTC7A, TTL, TTLL5, TTN, TULP4, TYSND1, UBE2D2, UBE2J1, UBE2W, UBE3A, UFL1, UGT8, UNC5D, USP25, UTRN, VAC14, VGLL3, VPS13C, WASF1, WASHC5, WDPCP, WDR47, WNT8B, WT1, WTAP, XRCC5, YPEL5, ZBTB16, ZC3H6, ZC3H8, ZDBF2, ZFAND4, ZFAT, ZNF292, ZNF365, ZNF385B, ZNF654, ZSWIM7

Column: 12711_2022_766_MOESM2_ESM.xlsx-Table_S11-Table_S11_Genes_located_in_the_common_regions_between_within-breed_and_cross-breed_selection_signatures
Genes (261): ABTB3, ACAT2, ACCSL, ACOXL, ACSL3, ADAM2, AFG2A, AFG3L2, AGPS, AIFM2, ALG9, ALK, ALX4, ANAPC1, ANKRD30B, ANKRD44, ANKRD50, ANKRD6, ANKS1B, AOX1, ARFGEF3, ARHGEF12, ARMC1, ASIC4, ASTN1, ATF6, BACH2, BAZ2A, BAZ2B, BBX, BCL2L11, BCL6, BHLHE22, BLOC1S6, BUB1, BZW1, C6, CADM1, CADM2, CADPS2, CASP10, CASP8AP2, CBLB, CCDC102B, CCDC112, CCDC39, CDH19, CDH7, CEP192, CEP76, CERS6, CFAP65, CFLAR, CHCHD7, CHMP1B, CHPF, CLGN, CLK1, CLMP, COL13A1, COMMD10, CPA6, CPEB4, CRLS1, CRYBA2, DGKA, DIRAS2, DLG1, DNAH7, DNAJC27, DOCK5, DPP10, DUSP12, ECT2, EIF4E3, EPHA4, EPHB1, ERICH2, EXT2, EYA1, FAM168A, FARSB, FAT4, FBLN7, FBXW11, FCRLB, FEM1C, FEV, FLVCR2, FOXP1, FUT8, FYN, GABRP, GABRR1, GABRR2, GAD1, GBE1, GJA10, GLI2, GLS2, GNAL, GRIK4, GTF3C3, HAT1, HECW2, HERC1, HNRNPA3, HYCC2, IMP4, JADE1, JAG1, KCNB2, KCNH8, KCNIP1, KCTD18, KIAA1217, LARP1B, LBH, LDLRAD4, LECT2, LRRC20, LYN, LYRM2, MAGI2, MALL, MCM8, MCRIP2, MDN1, MERTK, MGA, MGAT4D, MKKS, MOGAT1, MPPE1, NALF1, NBAS, NCEH1, NCOA1, NDUFB3, NFE2L2, NHEJ1, NIF3L1, NLGN1, NPFFR1, NPHP1, NPM1, OBSL1, ORC2, OSMR, PACRG, PAK5, PAPPA2, PAX8, PDE11A, PERP, PEX2, PGAP1, PGGT1B, PIBF1, PLAG1, PLCB1, PLCB4, PLCL1, PLCXD3, PM20D2, PNRC1, POLR1B, PPA1, PPIL3, PPP2R1B, PRELID3A, PROK2, PRUNE2, PSD4, PSMG2, PTPN12, PTPN18, PTPN2, PTPRM, PYM1, QKI, RAD51B, RANBP17, RAPGEF4, RBM20, RBM45, RBM7, RBMS2, RDH11, RDH12, REXO2, RNF133, RNF148, RNF149, RNF150, RNGTT, ROBO1, RPS6KA1, RRAGD, SAMD8, SAR1A, SCLT1, SEH1L, SFMBT2, SGO2, SGPP2, SIK2, SLC30A4, SLC39A10, SLCO5A1, SLX4IP, SNAP25, SOX2, SP5, SPATA16, SPATS2L, SPIRE1, SPRYD4, SRSF12, STAU2, STK10, STK17B, SULF1, SYNJ1, TBC1D22B, TGFBI, TICAM2, TLCD5, TLX3, TMED7, TMEM198, TMEM217, TMEM260, TMEM87B, TMX3, TNFAIP3, TNR, TRIM29, TRMT6, TTC14, TTC21B, TTC7A, TTL, TTLL5, TTN, TUBB6, TULP4, TYSND1, UBE2J1, UBE2W, UGT8, VMA22, WASF1, WTAP, XRCC5, YPEL5, ZBTB16, ZC3H6, ZC3H8, ZFAND4, ZNF385B
